Paper: PMC12586178
Gene lists read by software from the paper's tables and supplementary files (Rummagene). Names were converted to human gene symbols, whatever the organism studied; row order is not kept.

Column: 41593_2025_2062_MOESM3_ESM.xlsx-Supplementary_table_3-miR-126-5p_predicted_ALS_genes; 41593_2025_2062_MOESM3_ESM.xlsx-Supplementary_table_3-Unnamed_14
Genes (51): ALS2, ANG, AR, ARHGEF28, ATXN1, BCL11B, C9orf72, CAMTA1, CAV2, CCS, CHGB, CHMP2B, CNTF, CNTN4, CSNK1G3, CX3CR1, DISC1, DNMT3A, ENAH, EPHA3, EPHA4, ERBB4, FIG4, GLE1, GRB14, HFE, HNRNPA1, ITPR2, KIFAP3, LIPC, LMNB1, LOX, MATR3, NETO1, NIPA1, OPTN, PON1, PVR, RNF19A, SCN7A, SETX, SLC1A2, SOD2, SOX5, SPAST, SS18L1, TARDBP, TRPM7, UBQLN1, UBQLN2, VEGFA

Column: 41593_2025_2062_MOESM3_ESM.xlsx-Supplementary_table_3-Unnamed_16
Genes (9): ALS2, C9orf72, CHMP2B, HNRNPA1, MATR3, OPTN, SETX, TARDBP, UBQLN2

Column: 41593_2025_2062_MOESM3_ESM.xlsx-Supplementary_table_3-Unnamed_17
Genes (13): ALS2, ANG, ATXN1, CHMP2B, EPHA4, ERBB4, HFE, HNRNPA1, MATR3, OPTN, SETX, TARDBP, UBQLN2

Column: 41593_2025_2062_MOESM23_ESM.xlsx-ED_Fig_12b-Unnamed_3
Genes (8): C9, DLK1, DPYSL3, G3BP1, MAPK10, NRP1, SOD1, TARDBP
